Paper: PMC6408438
Gene lists read by software from the paper's tables and supplementary files (Rummagene). Names were converted to human gene symbols, whatever the organism studied; row order is not kept.

Column: 41598_2019_Article_40514.nxml--Unnamed_0
Caption: in BrCa in regards to metastatic relapse the Bc-GenExMiner-v4.1 online database was used (Table **3**)  Univariate Cox analysis of prognostic association of all 24 CC-Chemokine’s expression on metastatic relapse in BrCa based on the bc-GenExMiner v4.1 DNA gene chip databaseCCL1CCL2CCL3CCL4CCL5CCL7CCL8CCL11CCL13CCL14CCL15CCL16CCL17CCL18CCL19CCL20CCL21CCL22CCL23CCL24CCL25
Genes (17): CCL1 CCL13 CCL14 CCL15 CCL16 CCL18 CCL19 CCL2 CCL21 CCL23 CCL24 CCL26 CCL27 CCL28 CCL3 CCL4 CCL8

Column: 41598_2019_Article_40514.nxml--Chemokine
Genes (14): CCL1 CCL11 CCL13 CCL14 CCL15 CCL16 CCL17 CCL18 CCL2 CCL20 CCL24 CCL25 CCL3 CCL7
